Paper: PMC12152156
Gene lists read by software from the paper's tables and supplementary files (Rummagene). Names were converted to human gene symbols, whatever the organism studied; row order is not kept.

Column: 41698_2025_Article_969.nxml-Table_2-Gene_symbol
Genes (29): S100A2 KIR2DL4 FOXN4 SATL1 GNLY RTBDN NCR1 GPR12 IFNG NPY4R KLRC4 MMP10 DPYSL5 KCNJ10 CXCL10 CXCL9 GPLD1 NRSN1 ITGAE IL21 CXCL13 SH3TC1 ZNF683 LAG3 REXO5 KLRC3 KLRC2 LYRM1 TTBK1

Column: 41698_2025_969_MOESM1_ESM.docx-3-Gene_symbol
Genes (66): IL21 PLK5 PCDHGC5 GZMH PCDHB15 CELSR1 CXCL10 HEATR9 PLEKHF1 LRFN4 NRSN1 KRT5 KIR2DL3 CCL5 SH2D2A PCDHGC4 EMP1 NCR1 PCDHGB6 KIR3DL1 TIFAB ANXA9 PLEK2 OR2A7 FAT2 ETS2 MMP10 PCDHB12 PCDHGA11 S100A2 AGPAT4 MYH6 PCDHGA10 F2RL1 TMEM92 KIR3DL2 KCND3 KCNJ10 FOXN4 FASLG TAC3 CXCL9 ITGAE GNLY PKD2L1 PCDHB14 TTC24 COL27A1 TBX21 NPY4R NKG7 SH3RF2 IFNG CXCL13 LAG3 OBSCN XCL2 CT55 ACOD1 ZNF683 TCN1 CTSW KLRC2 KIR2DL4 KLRC4 PCDHB9

Column: 41698_2025_969_MOESM1_ESM.docx-4-GEP
Genes (19): CXCL13 NRSN1 ITGAE GNLY KCNJ10 KLRC2 NCR1 IL21 KLRC4 MMP10 CXCL9 ZNF683 S100A2 FOXN4 KIR2DL4 LAG3 NPY4R CXCL10 IFNG

Column: 41698_2025_969_MOESM1_ESM.docx-4-GEP_clinical
Genes (22): TBX21 IL21 GNLY NRSN1 GABRA3 CBX2 ESPL1 IFNG GZMM KIR2DL4 GIPC2 NKG7 NCR1 CXCL9 KCNJ10 CXCL13 OIP5 ITGAE CXCR3 AUNIP CPLX4 PKD2L1
